Paper: PMC5491313
Source: Rummagene, which extracts columns of genes from supplementary tables. Genes are given as human symbols even where the study used another organism, and not in the table's order.

Column: pcbi.1005586.s003.xlsx-COSMIC_genes_txt-ABI1
Caption: the COSMIC cancer gene census and the Memorial Sloan-Kettering Cancer Center cancer gene list (**S3 Table**)  Gene lists used in the cancer genes enrichment analysis.(XLSX)  Click here for additional data file
Genes (557): ABL1 ABL2 ACKR3 ACSL3 ACSL6 ACVR1 AFDN AFF1 AFF3 AFF4 AKAP9 AKT1 AKT2 ALDH2 ALK AMER1 APC ARHGAP26 ARHGEF12 ARID1A ARID1B ARID2 ARNT ASPSCR1 ASXL1 ATF1 ATIC ATM ATP1A1 ATP2B3 ATR ATRX AXIN1 AXIN2 BAP1 BCL10 BCL11A BCL11B BCL2 BCL3 BCL6 BCL7A BCL9 BCOR BCR BIRC3 BLM BMPR1A BRAF BRCA1 BRCA2 BRD3 BRD4 BRIP1 BTG1 BUB1B CACNA1D CALR CAMTA1 CANT1 CARD11 CARS1 CASP8 CBFA2T3 CBFB CBL CBLB CBLC CCDC6 CCNB1IP1 CCND1 CCND2 CCND3 CCNE1 CD274 CD74 CD79A CD79B CDC73 CDH1 CDH11 CDK12 CDK4 CDK6 CDKN1B CDKN2A CDKN2C CDX2 CEBPA CEP43 CEP89 CHCHD7 CHEK2 CHIC2 CHN1 CIC CIITA CLIP1 CLP1 CLTC CLTCL1 CNBP CNOT3 CNTRL COL1A1 COL2A1 COX6C CREB1 CREB3L1 CREB3L2 CREBBP CRLF2 CRTC1 CRTC3 CSF3R CTNNB1 CUX1 CYLD DAXX DCTN1 DDB2 DDIT3 DDX10 DDX5 DDX6 DEK DICER1 DNM2 DNMT3A EBF1 ECT2L EGFR EIF3E EIF4A2 ELF4 ELK4 ELL ELN EML4 EP300 EPS15 ERBB2 ERBB3 ERC1 ERCC2 ERCC3 ERCC4 ERCC5 ERG ESR1 ETNK1 ETV1 ETV4 ETV5 ETV6 EWSR1 EXT1 EXT2 EZH2 EZR FAM131B FANCA FANCC FANCD2 FANCE FANCF FANCG FAS FBXO11 FBXW7 FCGR2B FCRL4 FEV FGFR1 FGFR2 FGFR3 FGFR4 FH FHIT FIP1L1 FLCN FLI1 FLT3 FNBP1 FOXA1 FOXL2 FOXO1 FOXO3 FOXO4 FOXP1 FSTL3 FUBP1 FUS GAS7 GATA1 GATA2 GATA3 GMPS GNA11 GNAQ GNAS GOLGA5 GOPC GPC3 GPHN GRIN2A H3-3A H3-3B H3C2 H4C9 HERPUD1 HEY1 HIP1 HLA-A HLF HMGA1 HMGA2 HNF1A HNRNPA2B1 HOOK3 HOXA11 HOXA13 HOXA9 HOXC11 HOXC13 HOXD11 HOXD13 HRAS HSP90AA1 HSP90AB1 IDH1 IDH2 IGH IGK IGL IKBKB IKZF1 IL2 IL21R IL6ST IL7R IRF4 ITK JAK1 JAK2 JAK3 JAZF1 JUN KAT6A KAT6B KCNJ5 KDM5A KDM5C KDM6A KDR KDSR KIAA1549 KIF5B KIT KLF4 KLF6 KLK2 KMT2A KMT2C KMT2D KNL1 KRAS KTN1 LASP1 LCK LCP1 LHFPL6 LIFR LMNA LMO1 LMO2 LPP LRIG3 LSM14A LYL1 MAF MAFB MALT1 MAML2 MAP2K1 MAP2K2 MAP2K4 MAP3K1 MAP3K13 MAX MDM2 MDM4 MECOM MED12 MEN1 MET MITF MLF1 MLH1 MLLT1 MLLT10 MLLT11 MLLT3 MLLT6 MN1 MNX1 MPL MRTFA MSH2 MSH6 MSI2 MSN MTCP1 MUC1 MUTYH MYB MYC MYCL MYCN MYD88 MYH11 MYH9 MYO5A MYOD1 NAB2 NACA NBN NCKIPSD NCOA1 NCOA2 NCOA4 NCOR1 NDRG1 NF1 NF2 NFATC2 NFE2L2 NFIB NFKB2 NFKBIE NIN NKX2-1 NONO NOTCH1 NOTCH2 NPM1 NR4A3 NRAS NRG1 NSD1 NSD2 NSD3 NT5C2 NTRK1 NTRK3 NUMA1 NUP214 NUP98 NUTM1 NUTM2A NUTM2B OLIG2 OMD P2RY8 PAFAH1B2 PALB2 PATZ1 PAX3 PAX5 PAX7 PAX8 PBRM1 PBX1 PCM1 PCSK7 PDCD1LG2 PDE4DIP PDGFB PDGFRA PDGFRB PER1 PHF6 PHOX2B PICALM PIERCE2 PIK3CA PIK3R1 PIM1 PLAG1 PLCG1 PML PMS1 PMS2 POLE POT1 POU2AF1 POU5F1 PPARG PPFIBP1 PPP2R1A PPP6C PRCC PRDM1 PRDM16 PRF1 PRKAR1A PRRX1 PSIP1 PTCH1 PTEN PTPN11 PTPRB PTPRC PTPRK PWWP2A RABEP1 RAC1 RAD21 RAD51B RAF1 RALGDS RANBP17 RANBP2 RAP1GDS1 RARA RB1 RBM15 RECQL4 REL RET RHOA RHOH RMI2 RNF213 RNF43 ROS1 RPL10 RPL22 RPL5 RPN1 RSPO2 RSPO3 RUNX1 RUNX1T1 SBDS SDC4 SDHAF2 SDHB SDHC SDHD SET SETBP1 SETD2 SF3B1 SFPQ SH2B3 SH3GL1 SHTN1 SLC34A2 SLC45A3 SMAD4 SMARCA4 SMARCB1 SMARCD1 SMARCE1 SMO SND1 SNX29 SOCS1 SOX2 SPECC1 SPEN SPOP SRGAP3 SRSF2 SRSF3 SS18 SS18L1 SSX1 SSX2 SSX4 STAG2 STAT3 STAT5B STAT6 STIL STK11 STRN SUFU SUZ12 SYK TAF15 TAL1 TAL2 TBL1XR1 TBX3 TCEA1 TCF12 TCF3 TCF7L2 TCL1A TENT5C TERT TET1 TET2 TFE3 TFEB TFG TFPT TFRC THRAP3 TLX1 TLX3 TMPRSS2 TNFAIP3 TNFRSF14 TNFRSF17 TOP1 TP53 TPM3 TPM4 TPR TRA TRAF7 TRB TRD TRIM24 TRIM27 TRIM33 TRIP11 TRRAP TSC1 TSC2 TSHR TTL U2AF1 UBR5 USP6 VHL VTI1A WAS WDCP WIF1 WRN WT1 WWTR1 XPA XPC XPO1 YWHAE ZBTB16 ZCCHC8 ZMYM2 ZNF331 ZNF384 ZNF521 ZRSR2

Column: pcbi.1005586.s003.xlsx-CancerConsensusGenes_724entry_f-Symbol
Genes (705): ABL1 ABL2 ABTB1 ACSL3 ACTA2 ADGRB1 ADPRH AFDN AIFM2 AKAP9 AKT1 AKT2 ALK ALPL AMH ANP32A ANP32B ANP32D ANXA1 APC AR ARF1 ARHGEF12 ARL11 ARNT ASPSCR1 ASXL1 ATF1 ATIC ATM ATR AXIN1 BAP1 BARD1 BCAR1 BCL10 BCL11A BCL11B BCL2 BCL3 BCL6 BCL7A BCL9 BCR BICRA BIN1 BIRC3 BLM BMP2 BMPR1A BMPR1B BRAF BRCA1 BRCA2 BRD3 BRD4 BRIP1 BRMS1 BTG1 BUB1B CA12 CA9 CADM1 CAMTA1 CANT1 CARD11 CARS1 CASP8 CAV1 CAV2 CAVIN3 CBFA2T3 CBFB CBL CBLB CBLC CCDC136 CCN6 CCNA2 CCND1 CCND2 CCND3 CCNG1 CD58 CD59 CD74 CD79A CD79B CD81 CD82 CDC14A CDC14B CDC73 CDH1 CDH11 CDH19 CDH20 CDH4 CDK2AP2 CDK4 CDK6 CDKN1A CDKN1B CDKN1C CDKN2A CDKN2B CDKN2C CEACAM1 CEBPA CEP43 CERS2 CHCHD7 CHEK2 CHIC2 CHN1 CIC CKAP4 CLCA2 CLDN23 CLTC CLTCL1 CNOT7 COL1A1 COP1 COX6C CREB1 CREB3L2 CREBBP CREBL2 CREG1 CRTC3 CTDSPL CTNNB1 CTNND1 CXCR4 CYB561D2 CYLD DAB2IP DAPK1 DDB2 DDIT3 DDX10 DDX5 DDX6 DEK DHX34 DICER1 DIRAS1 DIRAS3 DKK1 DKK3 DLC1 DLGAP5 DNAJA3 DNAJC11 DPH1 DPP4 DRC4 DUSP6 DUX4 E2F1 E2F2 E2F3 E2F4 E2F5 E2F6 EAF2 EEF1E1 EGFR EIF4A2 EIPR1 ELF4 ELK4 ELL ELN ELOA ELOB ELOC EML4 ENC1 EP300 EPAS1 EPB41 EPB41L3 EPS15 ERBB2 ERCC2 ERCC3 ERCC4 ERCC5 ERG ESR1 ESR2 ETV1 ETV4 ETV5 ETV6 EWSR1 EXT1 EXT2 EZH2 FABP3 FANCA FANCC FANCD2 FANCE FANCF FANCG FAT1 FAT2 FAT3 FAT4 FBXO31 FBXW7 FCGR2B FEV FGFR1 FGFR2 FGFR3 FH FHIT FIP1L1 FLCN FLI1 FLNA FLT3 FNBP1 FOXA2 FOXC1 FOXL2 FOXP1 FSTL3 FUS GABARAP GADD45G GAK GAS1 GAS7 GATA1 GATA2 GATA3 GGNBP2 GJB2 GMPS GNAQ GNAS GOLGA5 GOPC GPC3 GPHN GRP GSK3B GTSE1 H4C9 HDAC1 HDAC3 HERPUD1 HIC1 HIF1AN HIP1 HLF HMGA1 HMGA2 HNRNPA2B1 HOOK3 HOXA11 HOXA13 HOXA5 HOXA9 HOXC11 HOXC13 HOXD11 HOXD13 HRAS HTRA1 HUWE1 HYAL1 ID4 IDH1 IDH2 IER3 IFNB1 IGF1R IGF2R IGFBPL1 IKZF2 IKZF3 IL1B IL2 IL21R IL24 IL6 IL6ST ING1 ING3 ING4 ING5 INHA INHBA INTS6 IRAG1 IRF1 IRF3 IRF4 ITGA5 ITK JADE1 JAK1 JAK2 JAK3 JAZF1 JDP2 JUN KAT2B KAT6B KCNRG KCTD11 KDM3B KDM5A KDM5C KDR KIAA1549 KIF1B KISS1 KIT KLF10 KLF4 KLF5 KLF6 KLK2 KMT2A KRAS KTN1 L3MBTL1 LAMA5 LASP1 LATS1 LATS2 LCK LCP1 LDOC1 LGI1 LHFPL6 LIF LIFR LIMD1 LLGL1 LMO1 LMO2 LOX LPP LRP12 LRP1B LTF LYL1 LZTS1 LZTS2 MAF MAFB MAL MALT1 MAML2 MAP2K2 MAP2K4 MAPK14 MAPK9 MAPRE3 MCC MDM2 MDM4 MECOM MEN1 MET MITF MLF1 MLH1 MLLT1 MLLT10 MLLT3 MLLT6 MN1 MPL MPP3 MRTFA MSH2 MSH6 MSI2 MSN MTAP MTCP1 MTUS1 MUC1 MUTYH MXD1 MXI1 MYB MYC MYCL MYCN MYH11 MYH9 MYO18B NACA NAP1L4 NBL1 NBN NCOA1 NCOA2 NCOA4 NDRG1 NDRG2 NEK8 NF1 NF2 NFIB NFKB2 NGFR NHERF1 NIN NKX3-1 NME1 NONO NOP53 NOTCH1 NOTCH2 NPM1 NPRL2 NR4A3 NRAS NSD1 NSD2 NSD3 NTRK1 NTRK3 NUDT2 NUMA1 NUP214 NUP98 OLIG2 OMD OPCML OVCA2 P2RY8 PAFAH1B2 PALB2 PARVG PAWR PAX3 PAX5 PAX7 PAX8 PBRM1 PBX1 PCBP4 PCGF2 PCM1 PCSK7 PDE4DIP PDGFB PDGFRA PDGFRB PDGFRL PDSS2 PEG3 PER1 PES1 PFN1 PHB1 PHLDA2 PHOX2B PICALM PIDD1 PIK3CA PIK3R1 PIM1 PINX1 PKN3 PLAAT4 PLAG1 PLAGL1 PLK1 PML PMS1 PMS2 PNN POU1F1 POU2AF1 POU5F1 POU6F2 PPAN PPARD PPARG PPM1A PPM1D PRCC PRDM16 PRDM2 PRDM4 PRF1 PRKAR1A PRKN PRL PROC PROX1 PRR5 PSMC3 PTCH1 PTEN PTGES PTMA PTPN11 PTPRG PTPRO RAD51B RAF1 RALGDS RANBP17 RAP1GAP RAP1GDS1 RARA RARB RARG RASL10A RASL11A RASSF2 RASSF4 RB1 RB1CC1 RBAK RBBP6 RBBP7 RBBP8 RBL1 RBL2 RBM15 RECQL4 REL RET RNASEL RND3 RNF139 RNF40 RNF6 RORA ROS1 RPL10 RPL22 RPN1 RPS29 RRM1 RUNX1 S100A2 S100A4 S100B SAFB SAFB2 SART3 SASH1 SBDS SCRIB SDHB SDHC SDHD SEL1L SEMA3B SERPINB5 SET SETD2 SF3B4 SFN SFPQ SFRP1 SH3GL1 SHH SHPRH SIAH1 SLC45A3 SLC4A1 SLC67A1 SLIT2 SMAD2 SMAD3 SMAD5 SMARCA2 SMARCA4 SMARCB1 SMARCE1 SMO SOCS1 SOD2 SPINT2 SPN SPRY2 SRGAP3 SRPX SRSF3 SS18 SS18L1 SSBP2 SSX1 SSX2 SSX4 ST13 ST7 ST7L STEAP3 STIM1 STK11 SUFU SUPT7L SUZ12 SYK SYNPO2 TADA3 TAF15 TAL1 TAL2 TARBP2 TCEA1 TCEAL7 TCF12 TCF3 TCL1A TES TET2 TFEB TFG TFPT TFRC TGFB1 TGFBI THRAP3 THY1 TLX1 TLX3 TMEFF1 TMPRSS2 TNFAIP3 TNFRSF17 TNFSF10 TOP1 TOPORS TP53 TP53BP1 TP53I3 TP63 TP73 TPM1 TPM3 TPM4 TPR TRARG1 TRIM13 TRIM27 TRIM33 TRIM35 TRIM59 TRIM8 TRIP11 TRRAP TSC1 TSC2 TSHR TSPAN32 TSSC4 TTL TUSC1 TUSC2 TUSC3 UBE2D1 UBE2D2 UBE2D3 UBE2I UBE4B UNC5A UNC5B UNC5C UPP1 USP6 VBP1 VHL VHLL WAS WASL WFDC1 WNT5A WRN WT1 WTAP WWOX XPA XPC XRCC1 YWHAB YWHAE YWHAG YWHAH YWHAQ YWHAZ ZMYND10 ZNF224 ZNF331 ZNF384 ZNF521 ZYX
